Source: Rummagene, which extracts columns of genes from supplementary tables. Genes are given as human symbols even where the study used another organism, and not in the table's order.

Genes (16): FAU, HTR1E, RPS15, RPS16, RPS17, RPS18, RPS19, RPS20, RPS21, RPS23, RPS24, RPS25, RPS26, RPS27, RPS28, RPS29
Column: sj-pdf-1-chc-10.1177_13674935231165897.pdf-0-S15_AND_S30_AND_S42

Paper: PMC11607852
